Source: Rummagene, which extracts columns of genes from supplementary tables. Genes are given as human symbols even where the study used another organism, and not in the table's order.

Genes (657): BTG2, S100A6, HCFC1R1, NCAPG, RTKN2, FBXO5, PIF1, POU3F3, CDC20, NTRK3, VMP1, RPL3, MKI67, SYT1, IVNS1ABP, PRDX2, HMGB3, RPL28, SGO1, HES4, ARHGAP29, CKS1B, KAT6A, ZBTB20, RSF1, SQLE, PTTG1, ID4, MSI2, TCF12, RBMS1, SPTBN1, KIF5B, EMX2, HMGN1, FOXG1, H2AX, PRPF40A, RHOB, COL11A1, TROAP, TMEM160, MACROH2A2, RPLP2, DUSP6, MZT1, RARRES2, CKAP5, CNN2, SKA2, NBEAL1, TAGLN, PSMG1, DYNLT2B, BIRC5, GABARAP, PLPP3, SERTAD4, ARHGAP11A, TACC3, MFAP2, TPM2, CCDC167, SERPINF1, PTPN11, EGR1, SPDL1, PLK2, ID3, FABP7, C1orf122, POLR2J3, NKTR, H1-10, DTYMK, MAP4K4, FTH1, SOCS3, MGST3, ACTN1, KIF20A, NASP, RNF26, FHL1, RHOBTB3, CENPN, EMC9, TPM3, CENPC, PSME2, PABPN1, BCL11A, CALM2, SEMA6A, EFNB1, MEX3A, CKAP2, AFF4, BMPR2, CENPE, ADAMTS6, C12orf75, KRT18, RFC1, KNL1, THYN1, JUNB, STOX2, GTSE1, MAD2L1, SAT1, ASPM, BASP1, METRN, ACTN4, ASH1L, DDX39A, DACH1, LRRFIP1, CIP2A, PDLIM4, BICD1, GPC1, AKR1B1, TMSB10, UBE2S, SMS, AFDN, HSPA1B, LIMCH1, PBK, CSNK1E, UBE2H, SPRY1, GLCCI1, CRMP1, PEG3, WASF2, ERBIN, RPL4, HP1BP3, CADPS, ZMYM2, MCL1, AP1S2, SMC2, KNSTRN, YWHAG, H2AC25, DBF4, NCKAP5, DNAJB1, CHD2, HNRNPC, EFNB2, MT2A, NPAS3, PRELID1, CDC42, IGF2BP2, PTN, IER3, LMNB1, ANXA5, DST, TTK, CDKN1B, KIDINS220, CDKN3, CDCA2, H1-1, PAWR, UBE2T, SCRN1, FEZF2, SYT11, CEP70, SRI, NUSAP1, LITAF, DAAM1, FTL, TRIM2, CDC25C, ZFP36L2, MORF4L1, AKAP12, MCAM, CSRP2, ADI1, CAPZB, RAD21, BUB1, RACGAP1, MT-CO1, DCN, SRSF9, NDC80, ANKRD11, RPS28, PRRC2B, RTL8C, RPL9, LGALS1, SUGP2, RERE, DLK1, NFIA, EIF5A, KIF11, EEF2, MAGI1, RPS20, TXN, RPS16, H3-3B, RSPO3, SINHCAF, CXXC5, TSPO, CENPF, RPL7A, DHX36, CNTNAP2, KTN1, CDON, H4C3, BUB1B, ADGRV1, PALLD, RPS21, RAB13, PDIA3, CCN2, PPP1CB, NUF2, HNRNPA1L2, GPM6A, DCTN3, C21orf58, EMP3, SFPQ, CD164, APC, BRD8, RPS5, CD44, RBPJ, BTG3, VIM, GNAI2, HMGB2, KIF23, CKB, OCIAD2, RPS24, CD99, CHD9, RPL17, GFAP, CDCA8, OSBPL8, HES1, GJA1, RPS26, APOE, IGFBP2, CDK1, TUBB4B, OST4, OIP5, NICOL1, GPSM2, ID1, TPBG, KAT6B, KIF18A, NR2F1, GOLGB1, PLS3, SLC2A3, WDR1, SPC25, SOX3, LIMS1, RCN2, BDP1, MRPL42, PRC1, RPS15, MASP1, CDH2, CCNI, BBX, TNFRSF12A, NUDT4, COL1A2, ARPC2, MT-CYB, MXRA8, BAZ1B, CXCL14, RPL13A, TET1, ARRDC3, KPNA2, SFRP1, MIF, EMX1, LEPROT, GNAI1, NIPBL, LY6E, ARPC5, AURKA, QKI, IRF2BP2, TUBA1C, NDUFA13, UBE2V2, HMGCS1, GTF2I, TSPAN13, KIF1B, MAP1B, MEF2C, CNTRL, TRIM24, CXADR, RICTOR, HOPX, TUT4, KIF4A, RPL6, MPPED2, TLE4, MYL12A, MT-ATP6, AKAP9, POLR2L, INTU, ZFHX4, RPL41, VEGFD, GOLIM4, TUBA1A, EPM2AIP1, CENPA, TMEM258, DYNC1H1, GADD45B, TTYH1, MSMO1, RPSA, PBX1, ESCO2, PPT1, B3GAT2, ANXA2, PAIP2, RNF114, LRRN1, USP34, LHX2, IL6ST, GAPDH, H1-3, SLC1A3, ADGRG1, RPL38, HAPLN1, SGO2, GNB1, IRF2BPL, GYPC, NFIB, S100A11, SOX11, JUN, CDK5RAP2, ALX1, NUCKS1, EEF1A1, AGO3, CNTLN, HNRNPD, FGFBP3, GAP43, RPS17, LMNA, HSPB1, PIMREG, LUC7L3, EEF1G, POGZ, CDC42EP3, CHD7, NSD3, G2E3, NHP2, PHIP, RHOC, DDIT4, CKS2, ARL6IP6, SYNE2, CAST, CCN1, GSTO1, SMC4, SETD2, LBR, PCM1, CKAP2L, NOVA1, JPT1, NCAM1, NEK2, CRIP2, SRP9, ARX, PARPBP, RPS27L, FEZ1, DKK3, VCAN, NAP1L1, DPYSL2, VAMP5, TCF4, IDH1, NLGN1, GPM6B, CREB5, RFX4, PFN1, PTPRF, DDX17, TPM4, HSPD1, UBA52, FOXP1, HIPK2, NEDD9, BAZ2B, SESN3, HSPE1, TBL1XR1, BRI3, MXD3, CALR, RPS11, ELAVL3, STMN1, DEPDC1B, DLGAP5, COL26A1, DPYSL3, ZNF462, TFAP2B, CUTA, PLAG1, DCAF7, HSPA1A, PHLDA1, CALD1, ECT2, RGS5, H1-4, BTG1, H1-2, SRGAP3, KIF1A, CRABP2, SPCS2, KIF15, TPM1, DDR1, UNG, CLU, CXCR4, KIF2C, PTMS, YWHAZ, PUM1, SOX9, RPL37A, RBM6, LUM, PNRC1, PRR11, VGLL4, RPL27A, MAP2, KIF20B, CDCA4, RAB34, MT-CO3, TGFBI, LDHB, NOTCH3, FAAP20, SDCBP, HSP90AA1, KIF5C, EIF4EBP1, TUBB2B, GLI3, ANKRD36C, PEA15, CCL2, MYEF2, HMMR, MDK, FGFR3, TMPO, ITGB8, FZD3, RPL36A, MYO10, KIF21A, CCNB1, MARCKS, SFRP2, CFL1, SLC2A1, RPLP0, FLNA, KIF22, ARL6IP1, TAGLN2, RBFOX2, CDCA3, CRYAB, SNRPD1, CTBP2, MT-ND1, FSTL1, RTN1, PAX6, B2M, RPL13, NES, APP, UBE2E3, ENAH, RTN4, TMSB4X, ENC1, ETFB, OSTC, FYN, ARID4B, MIS18BP1, MRPL40, MID1, NFIX, PNISR, SH3BGRL3, ARID5B, VCL, CRABP1, ATP1B2, RHNO1, STMN4, BPTF, FOS, TUBA1B, TLE5, MDFI, S100A13, ARHGAP11B, CCND2, ITM2C, LMO4, HSPA5, TOP2A, MEIS2, SNRNP200, SOX2, DMRTA2, SACK1D, TUBB2A, KMT2A, SPAG9, IRS2, SLC25A5, KMT2E, ATRX, ARID1A, RPS15A, MTPN, SPAG5, SOX5, HJURP, MPDZ, TPT1, LIMA1, NPM1, ZNF638, FEZ2, SETBP1, NOTCH1, IGDCC3, HEY1, NUDCD2, GOLGA4, PRKDC, NCAN, PHF3, CKAP4, S100A10, RPS12, STAG2, HMGA1, DENND2B, TIMP2, DOK5, TAOK1, ANP32E, VCAM1, KMT2C, BZW1, CTNND1, KIF14, JUND, SORT1, CCNB2, GNG12, HERPUD1, TPX2, CPED1, KIFC1, MYL6, HMGB1, CELF2, FRZB, DEPDC1, LGALS3, ARL4C, SKA3, SETD5, MACF1, RFC2, PTPRZ1, NNAT, PSRC1, ID2, GUK1, MSI1, MT-ND2, PRRC2C, CCNA2, FXYD6, ITGB1, BUB3, CEP170
Column: 41593_2020_794_MOESM3_ESM.xlsx-8_Progenitor_Cluster_Markers-gene
Caption: Supplementary Tables 1–12

Genes (99): NEGR1, HSPE1, RBFOX1, EZR, TSPAN5, RTN4, ROBO2, HMGCS1, FERMT2, FGF12, NCKAP5, PPFIA2, LRRC3B, CCNB1, DNAJC1, LRRC4C, CELF4, LHFPL6, GATD3, UNC5D, ZFHX4, GRIA2, PLCE1, PTN, RPLP0, UNC79, MSRA, PHIP, ADGRL2, MYT1L, DCC, FAT3, ARL4D, CDH23, BOC, PTPRZ1, NPAS3, SRI, TMEFF2, FTL, ADGRV1, ERBB4, EPHA5, PTPRD, TOP2A, ROBO1, ID2, DPP6, RPL34, CHL1, OCA2, CNTN1, MECOM, DSCAML1, KCNB2, FRMD4A, RPS20, MEIS2, RPL41, SYT1, NFIA, COL4A6, GLI3, PPP2R2B, NBEA, FSTL5, SATB2, CUTA, MEF2C, VCAN, MAP2, LRRC7, SEMA6D, OPCML, BCL11B, SLIT1, QKI, CELF2, DLK1, GRM5, GPM6A, DSCAM, DOK6, ARPP21, CALM1, NCAM1, NRCAM, ADAMTS6, LSAMP, KCNIP4, HMGA2, NRXN1, TRPM3, PLXNA2, DAB1, ABCC4, SEZ6L, RIMS2, NNAT
Column: 41593_2020_794_MOESM3_ESM.xlsx-11_Velocity_Genes_and_Disease-Genes; 41593_2020_794_MOESM3_ESM.xlsx-11_Velocity_Genes_and_Disease-Unnamed_9
Caption: Supplementary Tables 1–12

Genes (1745): ELAVL3, ZBTB20, EPB41L2, BACH2, DPH3, ANK2, CHD6, ORC3, WTAP, KDM6B, ANP32E, BPTF, TTLL7, SECISBP2L, RBM7, RNF13, PREPL, DDX18, MESD, FSTL1, RTN1, RPLP0, PLEKHJ1, KIF1A, CNBP, CENPA, RRM1, ZFP36L2, RNASET2, AKAP11, RPS4X, TXNDC12, AKT3, PPP1CA, TFG, SSBP3, SNRPE, BPHL, FSTL5, SRSF3, PHF3, RPL14, TYMS, FEZF1, POGZ, TMEM9B, NUCKS1, CHD7, SUMO2, CCNG1, CDK4, ARID4A, JAKMIP2, CTNNBIP1, ATP2B1, APRT, MASP1, PGD, ELAVL2, DNAJB11, RPS19, CALU, SNRPA1, ARL4A, TMEM38B, CENPN, BEX3, LUC7L, CDK5R1, SEZ6, CELF5, KLHL24, MYL12A, TTK, ELAVL4, PTGES3, CHORDC1, MRPL47, SRSF9, SNRNP25, SOX4, HOOK3, SNRPB2, NSMF, CCT8, PAPOLA, TUBA1A, CRMP1, CD320, H2AZ2, COX16, LSM7, PLXNA2, PPID, SPDL1, PMAIP1, CCNI, ZNF90, FXYD6, IGFBP2, ISYNA1, PSMC3IP, KNOP1, SRSF2, ZWINT, ACTR2, ALX1, RAB5B, NCOA1, PAK1IP1, PPP2CA, TRMT11, CXCR4, PTPRD, PPP1CC, STMN4, CNP, IFNAR1, MT1X, SAFB, PAK2, ARPC4, ENO1, EEF1D, SMARCD3, CIP2A, NAE1, DEPDC1B, PAIP1, FBXO22, RPL6, CCT3, SIRT2, MRPL13, PLEKHB2, CTSB, ZIC2, MT-ND4, MLLT11, ZMYM2, NCBP2AS2, NPC2, METTL9, UBA5, TMA16, PTGR1, ATIC, GNAI3, HMGN2, ZFR, SLC1A3, CENPH, ENC1, SBK1, BCL11A, PMF1, PAK5, SS18L2, TSPAN3, LARP7, TGOLN2, SNW1, LMNB1, RAMAC, PPFIA2, CST3, MEAF6, MIF, WSB1, AGO1, SYT1, PPIG, AURKB, TBC1D16, TIMCC, CDC23, DNPH1, VDAC3, PAIP2, PSMD12, COL26A1, RPL9, ATXN2, DMRTA2, MRPS30, TXNDC17, PHACTR1, EVL, SRP14, IGDCC3, SORBS2, BCAS2, NUAK1, ADD2, SERINC3, VPS28, MDH1, COMMD6, G3BP1, AMY2A, HNRNPA1L2, BDP1, BTF3, TAGLN2, APOE, PSMD6, RPS16, YBX1, SMARCB1, ADGRG1, XRCC5, TXNDC9, TEX30, UGDH, NAA50, TLE5, BOD1, FUBP1, FANCI, DEMA1, DUT, AP2S1, ARL16, MRPL50, COMMD10, HSP90AB1, CKB, CRABP2, MSMO1, H3-5, RPS6, KIF5C, CENPW, USP34, NDC80, EIF4G3, TSC22D2, UHRF1, DPF1, MORF4L1, SNRNP40, GABARAPL2, MAPRE1, RAB28, FMNL2, ATP5PF, FTH1, MARCKS, NXN, JUND, HINT1, PTP4A2, CNIH4, CCNA2, UBE2I, HES6, HCFC1R1, EMC4, RPL37A, COX6A1, TPM2, TAOK3, MDFI, FKBP3, RPL28, MOB4, MRPS9, MT-CO3, STAG2, SERINC1, MRPL11, COPS4, GRB2, COX5A, UBA2, HIKESHI, CRIP2, BRD2, RPP30, TSTD1, HAUS1, SARNP, MED13L, ZMIZ1, NIPSNAP1, SNX27, CCND1, XBP1, TNRC6A, IGFBP5, HTATSF1, MFAP2, CTNNAL1, EIF3M, ATF7IP, PHLDA1, TIMELESS, EIF3I, EWSR1, CREG1, GPC2, NTM, UBA52, HACD3, SYT11, DCC, GNG3, CMTM7, YWHAZ, S100A6, UBL3, PCNA, GAP43, FRMD4A, RSL1D1, RBM3, HBA2, PPP1R15A, HSPA9, LYPLA1, ZC3H13, AGO2, ANAPC15, PEA15, EEF1A1, HPF1, NDUFB3, CYBA, NOP10, XRCC6, LUM, STX12, MAP7D1, MAPRE3, RAB34, HMGN1, RPL39L, PMPCA, PARK7, CLIC1, NXT1, CFDP1, PAX3, PFN1, FKBP1A, RGS5, CCN2, DDIT4, SNAP23, COX6C, EXOSC3, PPA2, GRWD1, ROMO1, SNU13, DBN1, PSMD14, RIOK2, MED28, CDCA4, ATPAF1, ATP5MG, HEY1, SF3A3, SRP72, KIFAP3, TPRKB, SUPT5H, PRPF31, ADGRB3, COX7A2L, PSAT1, IRS2, NDUFA1, GULP1, PAICS, TTYH1, FH, C12orf57, TWIST1, RFC4, FGFBP3, MZT1, IPO9, NDUFB7, NFE2L2, WBP2, MN1, FIGN, CCDC90B, ANAPC16, PYURF, EIF4E, NEUROD6, ZFP36L1, RTRAF, ESF1, RUFY3, MEF2C, SIVA1, PDLIM3, HMGB1, DYNLL2, CNOT4, ASH1L, POLR2C, REEP1, APC2, ATXN7L3B, PSMB6, ZNF292, H3-3B, MXRA8, RNASEH2A, SSR4, PAK3, COMMD3, ITGAE, RPL5, ANP32B, VPS25, PSAP, LAMP2, LRP8, PPWD1, FEZF2, GSE1, NFIC, MRPL41, RPL10A, PUM3, NEDD4L, NCKAP5, EEF1E1, ITGB3BP, NAMPT, IQCB1, COXFA4, SCG3, RARS1, FARSB, RCN2, CBX3, RPL7, KLHDC2, LRP1, PRDX6, ADM, CDC20, CALD1, ZNF704, FBXO11, CDC123, CDKN1B, CTPS1, EBPL, VPS26A, KMT2C, GOLT1B, CALR, PRMT2, CSE1L, PIN4, PRDX2, USP14, VEGFD, TOMM40, PHF14, C6orf62, RPA1, MYT1L, PSMB3, SUGP2, MCL1, GOLM2, ID3, NCAPG, RCHY1, PRDX3, MT-ND5, GGPS1, RPS3, APC, SHTN1, HMGXB4, KAT6B, MEST, TMA7, GNB1, NOP58, RAB4A, KIF21A, SPG21, GPC1, TAX1BP1, UBE2L3, MAGOH, UNG, TXNIP, LRRC40, SPAG9, RAP1A, TSN, GTF2I, PLPP3, MKKS, SYF2, PABPN1, EIF3D, PSMC1, MIX23, NME5, MRPS14, YWHAQ, NEUROG2, MRPL22, NDUFAF8, BIRC6, RRM2, STRAP, EFNA5, RIDA, NDUFAB1, VOPP1, NUCLEOLIN, CMSS1, GNAI2, AKAP13, IFI27L2, YWHAG, RSPO3, ACAT2, FRMD4B, NUDT5, PLD3, FOXN3, TSLIG1, SIX6, CCDC28B, COPS6, CIBAR1, PHPT1, ZBTB18, GNPDA1, AMY2B, RBM39, SUB1, SPC25, VBP1, MED12, TCF4, DYNLT2B, DOK5, SMDT1, RFC3, CSRNP3, PGAP1, RPF1, POMP, HIBCH, STXBP3, PDRG1, NDUFA5, HBE1, KPNA2, PET100, RPA3, CORO1A, DNAJC9, HIF1A, HMGB2, HBG2, FOXG1, MRPS34, FKBP10, SMS, BOLA3, GNAQ, COMMD8, DPYSL3, PDLIM7, RHOBTB3, DNAJA1, KIDINS220, OLA1, CELF4, GPX1, UBC, MAP4K4, NRXN1, ATP5PO, RFC2, KDELR2, PSMA1, UBE2E2, CREB5, THOC3, TTC1, ARID5B, CLSTN1, EEF1G, CNN2, ANKRD11, TXN2, MAPT, HSPD1, CCNB1, NUDT11, HSPA1A, CLIP3, PDIA6, WDR33, COL4A2, ATP5ME, STXBP1, SNRPD1, RBM6, ZNG1B, RPS27L, SPATA13, PPP2R2B, TTC3, PSMC4, AMER2, FEN1, APP, GTF2A2, BBLN, TRMT112, PDIA3, SOD2, UBE2E3, SLC25A33, SERPING1, ATP5MC3, VPS29, HSPA6, RBPJ, C22orf39, MRPS15, SERBP1, ALDH7A1, AUTS2, CELF2, FBXO5, IGSF3, MAPK8IP1, HMGA1, ECHDC1, DDX46, AP3S1, ZNF536, NREP, PPIE, PRMT1, KMT2A, MAT2A, ITGB8, SLC71A1, GPC3, NME4, ARID1A, NARS2, CHCHD5, RPL34, LSM3, NSMCE4A, AMY1A, FXN, LGALS1, RAD51AP1, NFYB, RPL18A, GNB2, AHCY, CEP15, SERF2, BET1, MPHOSPH6, LSM6, SYT4, EPHA5, BCL2L12, DCX, REV3L, VDAC1, GMNN, UQCC2, NME7, ATP5F1A, TAOK1, PTPRS, PABPC1, SRM, MAGOHB, CHD3, PSENEN, SATB2, ATP6V1B2, NT5C3A, CWC25, CCNC, PSMC2, SH3TC1, SAT1, TMEM183A, IER3, PLIN2, RPL38, HLA-C, MTX2, PKIG, PHB1, HNRNPH1, PGRMC1, TRIP12, RGS12, IDH1, CCND2, RTL8A, SLIRP, C1QBP, DAAM1, ARL2, CELSR2, TIMM22, PEBP1, IQGAP1, PDHA1, ATRAID, NT5C3B, TUBB2A, CADM1, B3GAT2, SAAL1, EEF1B2, OLFM1, OST4, AGO3, SSBP1, ADK, IDH2, LGMN, KRT8, APBB1, RPL21, RPE, MLF1, DPPA4, RUNX1T1, SPTAN1, VCP, HMGCS1, NDUFB6, INA, NUP54, PCDH17, ST13, CELF1, ACP1, CCDC88A, QPRT, MRPL32, SUMF2, TSPO, QKI, CSRP2, FYN, WDR54, TAF9, PCDH18, DHRS7, PSME2, NLGN1, CPED1, POLR2L, PCSK7, GDI1, RTL8C, MTUS1, FRG1, LHX2, EIF4A3, BICD1, PARPBP, RAD23B, TMSB10, PPIA, RPL15, HSPE1, NUSAP1, CKAP2, RPIA, GOLGB1, NBEA, EGR1, POLD2, CENPK, PPP1R17, RBM25, CLTC, GPM6A, SYP, MDM2, SEZ6L2, ZNF428, PRRC2C, ALG8, EXOSC8, SS18, CPE, OSTC, SRP9, NHP2, SMARCE1, ZCCHC10, ERI3, ECHS1, PGF, EXOSC7, TIMP2, SEC14L1, CDC26, ID1, YWHAE, MTSS1, SNRPC, RAB6A, POLR2J3, TMED9, NTRK3, CAMK2N1, CDK1, TMEM14C, CDC42, SPCS1, SCG5, GNAO1, JKAMP, ABR, DNAJB1, STMN2, PPP3CA, BIN1, TMEM98, ZFAND2A, DDX17, ARHGEF2, NSD1, EDF1, CISD2, TIMM17A, CDC42SE1, PRDX4, DPCD, MSI2, IFT25, SFRP2, SOX11, IDS, BRD4, SRRM4, NKAIN3, NSG2, JUNB, DDX1, SNRPF, PHF5A, NOVA2, SRGAP2, ATP6V1G1, H1-2, C11orf58, CBX1, EBNA1BP2, NME1, ATP6V0B, BAZ2B, MGST1, TMEM131, ATP5MF, PDCD10, RARS2, UQCRC1, ARPC1B, DTWD1, HMGN3, LSM5, FABP7, GON4L, GRIA1, MACROH2A2, GPN3, EPB41L3, PTPRF, SCD5, NUDT3, NFIB, DKC1, KIF22, CLDND1, KRT10, SGO1, PSMB5, PBK, HP1BP3, DAZAP2, ODC1, KRT19, SACK1D, CADM4, SRSF1, ISCU, HDAC2, RPS18, RCN1, PFN2, EIF4EBP1, HIGD1A, CAPNS1, CNN3, GGCT, RPS4Y1, PPIL1, DCLK1, TTC28, RICTOR, HNRNPM, MIB1, FOS, MAPK1, ENSA, HNRNPF, NT5C, MPHOSPH8, ANP32A, NPDC1, TMEM230, USP33, ATP2A2, ABT1, ASAH1, AP1S2, SPTBN1, HNRNPH3, MSH2, HNRNPR, GTF2H5, EIF1AX, AHCYL1, CDC6, CACYBP, DCPH1, VCF2, RABAC1, TMEM14A, FAU, CYC1, RAC1, UQCR10, SAMD4B, HSBP1, PARP1, ACADM, ATP6V1F, IGF2BP3, NLRP1, USP22, POLR3K, PYCR1, SETD5, PSMD4, WBP11, SQSTM1, SPCS2, GGH, CUTA, SKIC3, JPT1, COL2A1, SELENOW, CCDC80, CTSL, VDAC2, DCTPP1, BLOC1S4, DDR1, N4BP2L2, LIN28A, BMPR2, TRAPPC2L, NDUFAF4, HNRNPK, SUMO3, RAE1, CITED2, RBFOX2, TUT4, PTPRZ1, ATP5F1C, SLC3A2, KMT2E, MRPL16, RTN3, SPARC, AKIRIN1, NEDD9, TNRC6B, NKTR, SOX5, EIF4E2, FNBP1L, LAPTM4A, RPL11, DMRTA1, FRZB, MT2A, TPBG, PSMC5, GCSH, ZNG1A, GRN, PSMD2, MLLT3, CSKMT, FRYL, H2AZ1, PRKACB, PDCL3, NFIX, DDX6, DNER, CTNND2, GTF3C6, BAG3, CALM2, MRPS26, FGFR3, ZSCAN18, MROH8, PCM1, TXNL1, MAP1B, CAMTA1, C1orf52, CUX1, TLE4, MZT2A, PPP4C, C14orf132, SPTSSA, ZKSCAN1, EP300, MSX1, NUF2, RAD51C, KIF1B, SUV39H2, NUTF2, TCP1, SCARB2, HSPA8, UBE2C, SET, GNL2, PRPF38A, KLC1, GATAD2B, VIM, KRT18, LTA4H, SPART, EED, FIS1, PPT1, LIMS1, SPP1, SLBP, MRPS21, SAR1A, TMSB4X, LAMP1, BSG, NIPBL, ARID4B, MRPL42, LSM14A, TRAP1, THOC7, PBX1, SLC2A1, RNPS1, GRIA2, MACROH2A1, ZNF844, BAG1, MRPL51, FNIP1, APEX1, FTL, SEC11A, MRPS10, PPM1G, PSMA3, BRIX1, UBE2E1, RPS10, LIN28B, COLEC12, RRP7A, DCTN3, CCT5, APOC1, UTP18, LSM4, RPS15, FAM162A, MPC1, ATP9A, CKS2, ADRA2A, KIF3C, ATP1B1, EXOSC9, HDDC2, GLRX3, GPI, MRPL3, EIF5, TCEAL9, TPM4, RBM17, GABARAPL1, FKBP4, COPA, CDK19, VEGFA, TIPIN, MT-CO1, COPS8, NRXN2, BOD1L1, GPX8, CREM, PSMA2, PSMD11, ASCL1, CLNS1A, TPT1, DUSP6, DMKN, GDAP1L1, ZWILCH, ZNF669, ARK2C, OSBPL9, EIF2S1, RMI2, RUVBL1, MCM7, RSF1, CLCN3, PAFAH1B3, UBE2D1, PTTG1, CADPS, PHGDH, MAP2, KLF6, RPS11, DYNLRB1, FBN2, TBR1, RPL18, FEZ1, PAFAH1B2, PJA2, SNAI2, ZIC1, BANF1, NEFM, UBA3, ARHGAP21, NBEAL1, PDIA4, GOLGA2, THRA, PCLAF, MPPED2, UBE2K, DRAXIN, DCTD, SERP1, LGALS3BP, MND1, ZFAND1, LCOR, NSD3, GPATCH4, PSMG1, CLU, STIP1, MT-CYB, PLS3, RBBP7, ATP6V0A1, TTYH3, C17orf75, NUDT15, GMPS, HYPK, MT-ND3, PCBP2, TOB2, SPEN, NFASC, SRSF10, RPL8, SLC25A39, HSPA1B, PCDH9, COTL1, TUBB2B, COA3, CLIP1, PSMA7, LAMTOR2, TMSB15A, CNTLN, TOP2B, ARL6IP1, GHITM, EIF6, STOML2, SPRY1, IMPDH2, ARHGAP29, GEMIN2, HSPA5, AAK1, TSEN15, USF2, RPL26, ATCAY, SEC11C, RAB8A, ASF1A, CYYR1, TOMM5, TCAF1, MT-ATP6, CCDC124, MSRA, RPS24, TRIAP1, RAB2A, RPLP2, ABL2, ZNF22, PSIP1, CAPG, UBTF, APLP1, STMN1, MRFAP1, GLG1, LUC7L3, B2M, IDI1, ATP5MC1, DYNC1LI2, CDCA8, MTPN, PYM1, PNO1, NOL11, USE1, SUPT16H, NSG1, ROBO2, GINS2, HAT1, CSTB, RPL24, NCAN, DST, SSB, MGME1, NOVA1, PTBP1, BBS4, TFAP2B, ANKRD12, PEX2, NPM3, RPS14, PCLO, MT-ATP8, MPST, TCEAL2, ACTL6A, IMMP1L, MED4, DDX24, ATP5MC2, AKAP9, UBE2T, CTNND1, ARL6IP6, NUDCD2, MCM2, POLR2E, RPL30, RHEB, RNF114, NRN1, SSRP1, NDUFA13, TIMM13, DNAJB4, PDCD5, GLO1, HIPK2, USP9X, S100A11, TMEM97, TBPL1, ECH1, MELK, NECTIN2, RPF2, MAP6, CTTNBP2, RAN, KIF20B, BUB3, MGST3, OAZ1, CCT6A, TMEM242, CENPU, NF1, NUDC, POLD3, TMED2, HNRNPH2, PRRC2B, MEX3A, LAPTM4B, TULP4, SRGAP3, ARL3, SMIM8, TAGLN3, SFRP1, ENY2, SCRN1, PGAM1, CCNB1IP1, DACH1, RPS27, PSMB1, ZEB2, MARCKSL1, SIX3, MEIS2, SAE1, IRF2BPL, CEP350, GLOD4, PRTG, FAM32A, PRELID1, HNRNPU, MYCBP2, CYB5B, NAXE, CPSF3, AKR1B1, SLC25A5, MT-ND2, NUMA1, SNRPD3, NME3, MPLKIP, TRIM2, MRPL18, KLF7, RPL3, TMEM167A, DHX36, TMEM106C, FOSB, THSD7A, PERP, ZNF148, WDR77, MAP4, NANS, LY6E, ERRFI1, PSD3, LDHA, ARMC10, AIRIM, PSMA4, GOLGA4, TMX1, BIRC5, POU3F3, HSP90B1, TCEAL4, CRBN, PCNP, EZR, RNF7, NPM1, GRINA, EIF3E, TOMM7, SALL4, XPR1, GPN1, TXN, CETN2, H4C3, BASP1, NAGK, DPYSL5, PALM, WNK1, CADM3, MTDH, CPEB4, TSPAN6, EIF2S2, STRADB, MRPL15, FAM107B, MMADHC, MTCH2, PFDN4, SRRM2, ARF4, UCHL1, IER3IP1, SLCO5A1, DLK1, BEX1, RPS3A, CMAS, UBE2V2, VEZF1, MRPL19, RNF130, NHSL2, GDI2, EMC10, SAP18, KCNQ3, ATP6V1E1, TMEM237, LRRFIP1, ATP6V0E1, PSMB2, PSMC3, CENPV, MACO1, PRPF8, UTP11, PNRC1, VCAN, ZNF511, OTX2, PLP1, ETFA, FNTA, MIDN, NEUROD2, OSER1, FAT3, DNAJB6, AFF4, AGTRAP, ILF2, KAT6A, MTERF3, H1-3, CLASP2, IER2, EPN1, PRKAR2A, DERL2, TIMMDC1, DNAAF2, DLD, FBLN1, DNAJC8, NDUFB8, ATP5MK, MORF4L2, GNG2, TIMP1, TGIF1, DDRGK1, PKN2, IFTAP, ZNF462, GNG5, RFC5, FOXP1, UBE2D3, TRA2B, UBB, POU3F2, CENPM, FDPS, CDH4, SNRPG, CCN1, GSKIP, PTMA, C1orf122, HAPLN1, RPL26L1, NEDD8, FABP5, LY6H, FGF17, MCM3, FANCL, ISOC1, SAT2, ERH, POLI, RSL24D1, RANBP1, CHCHD3, EMX1, TMCO1, CALM1, NTPCR, PRKRA, CHN1, SUMO1, GNL3, SKP1, DCUN1D5, WDR47, CBX6, HMGB3, SINHCAF, PNISR, SERPINH1, MICOS13, IRF2BP2, SCOC, HBZ, SDHD, ADAR, EFNB2, SUCLA2, RWDD1, GRPEL1, NARS1, USP16, HNRNPA1, ANK3, SHOC2, CIAPIN1, CEP170, RPL39, DCAF13, B3GAT1, CD81, TATDN1, VRK1, MAD2L1, SPIRE1, MIS18A, RPA2, ATP6V0E2, DPYSL2, AURKAIP1, TMEM258, PCOLCE, ABAT, MACF1, PKM, MTCH1, PABPC4, EI24, AHSA1, CCT7, GOLIM4, RBX1, MAP1A, CCNB2, LSM2, HERC1, RBM8A, BTG2, NR2F1, SOX9, ATP5PB, MTCL2, MDK, MRPS35, WDR43, TCEAL3, UQCC5, HLA-A, DERA, FDFT1, LDHB, POLE3, DLGAP5, MRPL39, ELOC, PARL, MBIP, NFIA, RERE, AK6, SQLE, CCT2, IFT57, CCT4, DGUOK, TIMM8B, PCSK1N, AK2, TPM1, VAMP2, SF3B6, ATRX, MTA3, RPS20, RPS2, THYN1, C18orf32, CTSD, ERLEC1, BCL11B, BCAT1, CDKN3, MRPL23, TPI1, CMIP, LUC7L2, ABRACL, NDUFA12, ADI1, ZC3HC1, CELF3, DYNC1H1, HMGN5, GJA1, TPGS2, NDUFA6, DTYMK, HERC2, H2AC25, PIN1, ATAT1, DARS1, POLR2G, RBMX, RHOB, SYNE2, CCP110, MAP1LC3A, TSC22D1, CRLS1, SNX2, HIBADH, SNRPB, GPM6B, RPRM, DNTTIP2, COX7B, SDF2L1, TMEM35A, GATM, ADH5, DPY30, MT-ND1, SRGAP1, MT-ND4L, SLC22A17, DYNLL1, COPS3, YWHAH, SDHAF3, DEPDC1, CCDC112, SDC2, SDCBP, BZW1, CRABP1, TMEM88, SRSF6, PIMREG, RAB3A, SRRM1, MT-ND6, CD63, TUBB3, ADSL, PHIP, NEUROD1, PDHB, POLR2K, DUSP11, PSMD7, DHX15, MCM5, GSTP1, ELAVL1, TOP2A, GLUL, CAMSAP2, TSPAN7, SETBP1, ARPP21, PPIL4, RTCB, GABARAP, PGM2L1, NCAM1, ERG28, RTN4, SRSF7, RPL37, CYRIB, NR6A1, CD164, MRPS7, PLRG1, MAPRE2, SLC39A1, CSDE1, UQCRH, CKS1B, TFAP2A
Column: 41593_2020_794_MOESM3_ESM.xlsx-12_Early_vs_Late_Clustering-Unnamed_0
Caption: Supplementary Tables 1–12

Paper: PMC8012207 (part 5 of 5)
